Paper: PMC6545005
Gene lists read by software from the paper's tables and supplementary files (Rummagene). Names were converted to human gene symbols, whatever the organism studied; row order is not kept.

Column: 13287_2019_Article_1234.nxml--Gene_name
Caption: 30 s, primer annealing at 65 °C for 30 s, and 72 °C for **1**  Primer sequences for reverse transcription-polymerase chain reactionOCT4SOX2KLF4c-MYCLGR5LGR6TCF4CD200ITGA6FZD2DKK3CTNNB1LEF1LHX2KRT14KRT15KRT19NANOGREXO1
Genes (18): LHX2, ITGA6, TCF4, CD200, KRT14, LGR5, REXO1, SOX2, KRT15, KLF4, NANOG, CTNNB1, KRT19, FZD2, LGR6, DKK3, LEF1, POU5F1
